Paper: PMC12608666
Source: Rummagene, which extracts columns of genes from supplementary tables. Genes are given as human symbols even where the study used another organism, and not in the table's order.

Column: jcm-14-07648.nxml-Table_1-MMP
Genes (6): MMP12, MMP2, MMP3, MMP7, MMP8, MMP9
